Paper: PMC11986095
Gene lists read by software from the paper's tables and supplementary files (Rummagene). Names were converted to human gene symbols, whatever the organism studied; row order is not kept.

Column: 41598_2025_Article_95031.nxml-Table_1-Antigen
Genes (11): CD14, CD19, CD24, CD27, CD38, CD4, CD69, CD8A, CR2, PTPRC, SELL
